Gene lists read by software from the paper's tables and supplementary files (Rummagene). Names were converted to human gene symbols, whatever the organism studied; row order is not kept.

Genes (1664): CSNK1A1, MACF1, MT-CO3, ATP6V0D1, VCAN, SSR4, ARL8B, FAP, CCDC6, HACD2, MTAP, EIF3K, FTL, ARMC8, NOA1, NDUFB3, RCN2, STX7, MRPL42, RAP1GDS1, SERHL2, SERPINB9, TPM4, CORO1A, POPDC2, USP5, AIFM1, MFGE8, MAP3K5, NUB1, UBL5, GSTO1, PECR, CMPK2, JPH2, PLA2G4A, VTN, ALAD, SCCPDH, SETD3, RIGI, HSPB8, EIF3L, ECHS1, GAPDHS, GALT, MRPL50, MDH2, LDHA, RRAS2, PGLYRP2, STAT5B, SEC31A, PAFAH2, SDHD, RABEP1, HDHD5, LGALS1, SPG7, RYR2, CRP, FNDC3A, SLC4A1, PDPR, ANXA5, FASTKD1, HSPD1, MRPL14, MYH9, CASQ2, NME4, CAPN1, HSD17B14, ERP44, NPPA, LRRC39, LYRM4, SH3GLB2, SH3BGRL, IPO5, SNX5, CCT8, ME2, CLU, ZC3H18, P4HB, RAB6A, ERLEC1, ATP5PF, NDUFS3, MRPL3, EPRS1, ACAT1, HSPA4, FN1, UBAP2, MT-CYB, DHRS7B, HSD17B12, MAPRE1, NDUFA6, TUBA1B, MPI, TAGLN3, S100A11, HSPG2, GNAI3, LAMB2, COL18A1, TMEM88, AP1B1, MRPL47, PDK1, IPO9, PERM1, TAGLN2, PCP4L1, TRIM28, BANF1, DDX1, AP1M2, BCL2L13, TMT1A, STARD7, EIF3B, LASP1, ARL15, HOMER1, TMED7, EZR, HDLBP, KRAS, BID, MRPL51, RAC1, C6orf136, CRYAB, KLHL40, SPCS2, LGALS3BP, FKBP7, UBE2B, MECR, TRPT1, DHRS7, MGST1, SQOR, TRDN, F11R, XPNPEP3, UBE2J2, POLB, VAC14, INA, CD200, CMYA5, EIF3J, SRP54, ACADL, ATP2A2, ABI1, COPZ2, C1S, TOM1, FLAD1, FAM185A, PFDN2, NUFIP2, HSPA9, SCARB2, IL18, VBP1, GORASP2, PIP4K2A, GTF3C4, MRPL46, ACOT7, ABCA6, TIMM29, MTHFR, GBE1, MBL2, ORM1, RPS6KA5, BPHL, NAE1, MRC2, SNTA1, LCMT1, DNPH1, CSNK2B, ESAM, PTRHD1, TWF1, TRAP1, TWF2, NAALAD2, PDIA6, CLIC1, SLAIN2, EIF4G1, GNG2, VDAC3, CANX, SNX2, SLC3A2, ALDH4A1, EML2, PCTP, NIT2, NMI, COPZ1, SH3KBP1, COA3, UGP2, TOP1, GJA1, STT3A, BLVRB, NDUFA3, FAM114A2, BET1, FUNDC1, CYBB, EPDR1, HSP90AB1, TBC1D15, MPRIP, UQCRQ, MRPL19, MMAB, RASA1, ACTN2, CLCC1, CTSA, RPS28, ACAD10, MAVS, MAP1A, DNAJC3, NDUFB6, DBI, HYOU1, BGN, RALY, ALDH5A1, CHORDC1, SIRT5, SGCG, ANO10, COX5A, MESD, NES, KTN1, MRPS30, HDHD2, NIT1, CDK5, HSD17B8, UFC1, USP25, SAE1, ATP5ME, ASPA, SLC25A24, AARS1, RBP1, TXNIP, HAX1, TMED4, ZYX, PLPBP, VNN1, SLC25A11, AGL, GOT2, ALDH7A1, GATC, EPS15, CLPX, HADH, SLC25A1, ECHDC1, MPST, MYH7, PLPP3, MRPL24, CORO6, CUL5, UCHL5, RPS29, SSR3, BIN1, RTN4IP1, NDUFS2, MRPS18B, POPDC1, NCEH1, ANKRD2, TTC19, TOMM40L, GCN1, CALR, SUPT5H, STXBP3, TMEM43, BAG3, CRKL, DOP1B, KLHL31, NEXN, TMEM126A, NDUFAF4, PLD3, HOGA1, KLKB1, GYPC, RPL18, LY96, MRPL10, WDR44, MRPS26, NUDT2, TESC, DNASE2, ENO3, PFKL, MYOM3, ESYT1, ARPC2, EIF3A, SEC13, SWAP70, TBC1D22B, MLIP, PARL, OPA1, FUNDC2, PEF1, MRPS18A, CD48, PCCA, LYRM1, JAK1, MRPL40, FHL1, PCBD2, LRPPRC, BCKDHB, PDIA3, DLGAP4, HSPA5, USO1, DHX15, ESYT2, COX7A1, VASP, GLRX3, SYNCRIP, DMD, MARS2, HADHA, HRC, TPI1, MLYCD, CTNND1, AMDHD2, APOOL, PPP1R3A, HCCS, OSBPL2, NHLRC2, DNPEP, MYCT1, ALDH1A2, CYP4B1, XIRP1, AP2A1, GLYAT, RPN1, SSR1, ETFB, CTNNB1, NDUFC1, ADAR, REXO2, DYNC1I2, SEC24C, RAB12, PACSIN3, CLIC4, MYO1E, GRB14, PCNA, TIMM50, SRP68, CAPZA2, TATDN1, COPA, NENF, PPP6R3, ALDH6A1, RPS13, CDC42BPB, MAP2, LAMA4, PYGB, TCHH, RDH14, PALM, CDKN2C, STAT1, ARHGAP1, AMACR, PNPT1, GSN, LAMA1, DYNLL1, CTSB, MTUS2, TSFM, PDCD6IP, ABCC4, TMED2, PEA15, TRAPPC3, CD59, DHTKD1, NNT, WDR1, GFM1, LRRC40, HSD17B10, ITGB5, DCLK1, VAPA, KANK3, MRPL53, NUDT5, ME3, POSTN, PHGDH, THAP4, CTSH, ISCU, PALMD, PTPN6, TEP1, AADAT, OSBPL1A, COMMD7, FBLN5, TMX4, STK38L, MIEN1, ASPN, AOC2, ASPM, UGGT2, RPL12, RPL26, SDHAF3, PPM1K, PCID2, BDH1, GRSF1, NSFL1C, NDRG3, WARS2, CSTF3, NSUN4, BCAP31, PRDX4, MYH4, FAM162A, SCAF8, LACTB2, HDDC3, ECHDC2, SEC24A, SMIM20, ATPAF1, RPL18A, S100A1, AEBP1, PDCD5, PLA2G15, C2, MYO6, GFPT2, TNS1, ITGA7, ADH5, SLC25A21, NUBPL, HACD3, HNMT, CEP152, VDAC2, PLEKHO2, MB, ABLIM1, LTA4H, NFU1, LOXL3, LPCAT3, MAOB, NDUFAF7, SGCD, DIAPH2, PDLIM7, IPO7, RAB14, GOT1, MYOM2, CLUH, C8B, CA1, MRPS5, ARVCF, FXR2, TIMM22, TAF10, BNIP3, VDAC1, S100A6, MTX2, RAB35, GOPC, SNRNP40, CD82, CSNK2A2, MMUT, BAX, GANC, TPPP, PPIB, HIKESHI, SEC24D, PARVA, TUBB4A, FKBP1A, BTBD9, DAB2, A2M, AHCYL1, MRPL41, UBL4A, PLP2, COQ7, PLOD1, ADSS1, GOLGA1, MYH10, SAPCD2, PLOD3, PITPNA, DST, PMPCB, LDB3, DNM1L, MT-ND6, AKAP1, ACADVL, TMEM230, SRGAP1, OCIAD1, PPM1F, RETREG1, CUL1, LXN, MIPEP, MTX1, PARP9, F13A1, FKBP14, GPN3, RPS5, OAT, DNAJA2, DPP3, HTATIP2, D2HGDH, SLC16A7, RPS12, EIF3M, MDH1, TRIM25, AGTRAP, FLNB, MTDH, MRPL11, ALDOC, TAX1BP3, PSMB10, RPS16, L2HGDH, ACADSB, LRRFIP2, TIPRL, F10, GSTM3, MYORG, NAPRT, PDLIM2, SIGMAR1, TM9SF3, BNIP1, ADPRH, RHEB, NEBL, TXNDC15, COPS3, GOLGA4, FILIP1, OSGEPL1, TFAM, LAMB1, ACADM, COQ9, LTBP2, STK3, MTCH2, PTPRC, HSDL2, OSTC, DSP, GRAP2, NPEPL1, DYNC1LI1, MRPL44, TUBA4A, FUOM, NRAP, COL6A3, UBA2, TTN, COQ10B, GOLGB1, ALDH1A3, G6PD, DARS2, TUFM, ETFA, ACBD3, TACO1, GOLIM4, MICU1, RAB3GAP2, TANGO2, IFIH1, N4BP1, CLTA, AIF1, GUSB, FKBP4, ABI3BP, PKIG, TACC3, CCDC90B, FRYL, SMAP2, PPP2R5A, GNAO1, CMC1, ADA, ACSF2, PLCH1, JPT1, SND1, NDUFAB1, CYP2U1, C4BPA, PLOD2, TRIP11, PPTC7, NTPCR, ANXA11, MRPL52, PLEKHA7, WDR77, RBM15, SKIC2, RANGAP1, G3BP2, CAPG, HSPA13, WDR12, PTPMT1, COQ4, ANXA8, PPP4C, ITGA9, FXYD1, COPB1, MCAT, OXCT1, DLD, MRPL4, C8G, SEC23B, MTFR1L, COPS5, CPSF6, TCP1, MT-CO2, COPS8, EEA1, PDSS2, NIF3L1, YIPF3, VARS1, NLN, ARL1, SLC16A1, AK3, UQCR10, COPS2, SLC25A18, CA4, RHOT1, CPPED1, GPD2, TXNRD2, FUCA1, MIMS1, PRKACB, THYN1, CD34, TACC2, MCCC1, NDUFS4, DYNLT1, TMED10, SLC25A35, EIF3H, RMDN1, HCLS1, SEC22B, ATP2B4, NDUFA8, CYB5R3, ROCK1, RPS25, NDUFB4, HSPA4L, PTER, ITPR1, SRPRA, TMEM223, DIABLO, RPL13A, OBSL1, STAT3, UBA3, SUCLA2, HIBCH, ITM2B, MYOM1, TINAGL1, PTBP3, CA3, PAM, CUX1, EEFSEC, ECHDC3, ACO2, CMAS, MTFP1, EFEMP1, SEC61A1, GFM2, ABCB7, HHATL, CBFB, CLPB, NDUFS5, PGAM5, NEK9, COX4I2, DUT, CKM, NUDT9, PLN, COX17, SACM1L, ROCK2, MANF, PISD, ATL3, ACAA2, HK2, MYOC, LANCL1, SGCB, HERC4, TRNT1, ARMC1, SLC30A9, ACYP2, EPB41, MRPL37, CD300LG, FGL2, CAMK2G, SH3BGR, SPTA1, NPC2, ABHD14A-ACY1, CNDP2, EPB41L1, COPS7A, MYOZ2, BCS1L, C6, DPM1, MSN, RDH10, COQ8A, PPOX, CYRIB, ISOC2, TUBB, UBE2L6, TMLHE, EEF1D, PTGR1, MPEG1, AK1, RAI14, RPS2, PDHX, PRKAB2, HIP1, VWA8, TLN2, MYOF, NAGLU, ADCY6, PHB1, TIMM21, DHDH, PDIA4, SQSTM1, TIMM8B, RBM39, MRPL13, PPIC, NDUFAF6, DPY30, TM9SF4, DNAJB5, RGS10, EIF4G3, STRN3, NT5C3B, DNM2, MYH6, TOR1AIP1, COA6, CD44, SNX9, PGRMC1, SUN2, TECRL, IARS2, IKBIP, PDK2, ARAP1, ANKRD1, PLPP7, GSTK1, COA7, ITGA6, CARD19, CDC42EP1, UBLCP1, ZPR1, RPL14, CS, MRPS7, LIMS2, GBA1, HEBP2, NDUFV2, EPHX2, PTPN1, EFHD2, IGBP1, DDO, UBE2V1, TJP1, TUBA1A, YWHAB, ALDH1A1, MRPL22, ART3, METAP1D, CDH5, NFIA, PRPF6, CKB, NARS2, AGK, SGCA, ERGIC1, TOR1AIP2, TGFB1I1, GCAT, TSG101, TARS1, DLAT, SRP72, WDR91, DBT, PLA2G7, TPM2, MRPL17, SRP14, ACTB, BCKDHA, ABCA8, UBR4, DNAJB11, GAPVD1, CORO1B, DDOST, OAS3, GALNT2, SEC23IP, SEC11A, EIF4E3, C1orf50, FARS2, PPIF, CD109, PSMD8, COPG1, PTGR3, ATP5F1A, PITRM1, HDHD3, CASK, SHMT2, ATP5F1B, MT-ND2, EHD4, MYBPC3, EHD3, STOM, CCN2, PFDN4, ISOC1, KGD4, EIF4E, CD36, ARCN1, GLIPR2, FGF1, MT-ATP8, TRAK1, DAD1, MYL12B, TMEM143, DDAH2, LYPLAL1, ATP1B4, CZIB, CAP1, PROB1, NAP1L1, CRTAP, PTGES, LIPA, SRL, GPX1, IDH3A, GPT2, TNNT2, ACSF3, AFDN, MAP1B, ABCF1, PACSIN1, CKAP4, SYNPO2L, MRPL16, PAPSS1, ATAD1, GMFB, AQP1, PPP2R5D, MRPS35, PPP1R7, FLNA, GNB3, WASL, GOLPH3, ACSM5, ASAH1, PREX1, SNX4, AASS, USP9X, UBE2O, GLUL, DES, PPM1A, UNC45A, MSRA, FAM114A1, M6PR, PCM1, GNG12, ADPRHL1, SSPN, RAB5A, PRKAA2, ACTC1, PPP4R1, TMEM33, COL5A1, KATNAL2, SPTBN4, MIEF2, RABAC1, STARD10, NDUFB9, PRKAG2, SKIC8, ARF4, OTUD6B, MTREX, TMX1, MUL1, LAMA3, STAM2, PLBD2, MTIF2, PRUNE2, MRPS25, COL12A1, TIMM44, CD14, NDUFAF3, ENAH, AMBP, IMMT, NDUFAF5, MSRB1, SLC2A4, CCT4, SYAP1, XPOT, MYH2, CA14, MT-ND1, SERPINA6, NRBP1, CLTB, NUCB1, SUCLG1, MTCH1, TXN, LARS1, MRPL27, TMED3, ARL6, PCCB, KYAT1, NDUFS6, ATP1B1, C8A, IMPA1, PARK7, ZNF326, PLCD3, GJB3, GALK2, PFN1, MRPS11, CYBC1, PEX19, SVIL, RPRD1B, SMS, TNPO2, TRIM72, SLC39A7, ITGB1, AGPAT5, DNAJB4, MYO1D, TST, CCDC116, ARF6, DAP3, CNRIP1, TMBIM1, SNCA, MRPL43, CCT7, CTSC, TRMT10C, GMPPB, CLEC14A, AK4, B2M, QRSL1, GATB, DNAJB12, ABCB8, GCDH, EPS15L1, FDX1, OXA1L, FGL1, CAVIN4, PYGM, NT5DC1, CCT5, GGPS1, TOMM40, TCOF1, LBH, GSTZ1, FASTKD4, NUDT1, PPIH, GSR, SLC25A3, TMEM177, FBL, MT-ATP6, CDC37L1, LMAN1, ANXA1, LCP1, COX20, EARS2, FXN, MGP, MARK2, MX2, EIF3D, CARS2, ALDH1L1, APOH, YWHAQ, TNNI3, LTBP1, PDXDC1, IDH3B, FBLN1, SPAG1, PML, TAX1BP1, PGRMC2, GDE1, INPP1, RUFY1, MTRES1, YARS1, SON, SERPINH1, PON2, RER1, EIF2S2, CRABP1, MIF, ALDOA, PSMD2, PTGFRN, MRPL15, DLST, DAG1, FKBP5, SDHA, PAPLN, FBXO30, CAP2, PRRC2C, RUFY3, THNSL1, PDLIM1, ANKS1A, UQCC2, FSD2, IDH2, ADISSP, POLDIP3, ILF3, CRYZ, FNBP1L, NLRX1, CAND1, IARS1, CERS4, FAM3C, ACSL5, MRPS27, ATP5PD, ACAA1, MAPK14, VPS37A, SNTB2, DAPK2, CSRP2, SLC25A19, CRABP2, MCU, SNU13, FSTL1, PFDN6, BPNT2, SEC62, CISD3, FIS1, NAXE, PARS2, CD163, TPP1, NECAP2, TNNC1, RPLP2, EIF3F, DPP4, ENSA, SEL1L, APIP, EFTUD2, LAMP1, PDHA1, MRPL49, SERPING1, LDHD, LARS2, TMEM245, DTYMK, ARFGEF2, MCCC2, JCAD, AFG1L, MCAM, SLC25A13, SENP8, TRAPPC9, IDH3G, AIMP2, MRC1, POGLUT3, BZW1, CCT3, PRPF8, CACNA2D1, GADD45GIP1, P3H3, NUCB2, GFPT1, CFH, RPL24, IGF2R, CLTC, ABHD10, CLIC5, AGPS, S100A4, LSS, LHPP, TIMCC, VCP, WDFY1, DPYSL4, CAMK2B, TMEM11, PRDX6, CCS, OGA, MRPS6, STRN, BST1, HNRNPAB, CFI, CCDC50, TMED9, CORO1C, DPEP1, PLEKHA6, GRHPR, URM1, DDX21, CD99L2, MRPL39, PHB2, STXBP6, SMYD2, COTL1, ATP5MK, SCPEP1, NADK2, PVR, GPD1L, CD63, SLC25A26, NDUFB7, GBF1, CYFIP1, FHIT, PMVK, MRPL38, PTGIS, PHPT1, TMED5, ENO1, TIGAR, SLC25A4, BDH2, SPRYD4, FKBP9, HSPA1A, CPB2, MRPS22, ACSS1, RRAGC, GPX7, TNC, ACTN4, AARSD1, HSPA12A, DCUN1D2, IVD, SAMM50, MRPS15, UBA5, PLGRKT, PYCARD, NIBAN2, GLG1, SAT2, EIF3C, TNNI1, FABP3, SCO1, MCFD2, ANKFY1, SEC61G, ACP1, PHKG2, AKAP13, SEC23A, ECI1, XIRP2, EIF3E, SLC25A12, GPD1, NT5C3A, AP1G1, RFTN1, MAPKAPK3, BZW2, OSBPL11, BSG, RBKS, PRKAR2A, PDXK, NID2, ACLY, HRG, ISG15, SOD1, COQ6, UCHL3, CUTA, ZNFX1, AGT, CALU, NDUFS1, PGM2, HSPA12B, CISD1, CBR4, OGDHL, POR, EIF2AK2, GAP43, TUBB6, SERPINF1, CAPNS1, SOD2, FITM2, NAXD, WBP11, ARHGAP35, SERPINB6, KIAA1191, MRPL1, EIF2S3, NUCLEOLIN, HSPBP1, NUDT12, FGGY, LYRM7, MBLAC2, UFL1, LGMN, KIFBP, ATP6V0C, FOXRED1, LAMC1, ARHGDIB, WDR37, DSC3, SERPINB1, KIAA1671, CRYL1, LBP, CLYBL, CRBN, HAGH, LIMA1, ARL6IP1, AHCYL2, ADCY9, HACL2, RPL22, ENDOG, ARL6IP5, NAPG, CYGB, ARPC4, MTIF3, FKBP15, LAMTOR5, AP2B1, HSPB7, ITIH1, ITGAV, CYB5R1, MTX3, PDP1, HSP90B1, COX5B, EPS8, DYNLL2, FHOD3, MRPS9, PCDH1, NDUFA10, PPME1, FBLN2, EOGT, NDUFAF1, PRNP, CDK5RAP3, GLRX5, UBAP2L, MFN1, EHD1, SH3BGRL3, PCMT1, RMDN3, ILF2, GSPT1, OPA3, NDUFB11, LRRCC1, RRBP1, MYBBP1A, STAB1, TOMM5, CAPZB, FITM1, CARNMT1, PDK3, GPI, POLDIP2, MCEE, LPXN, UQCRC1, GLOD4, RPS19, FXR1, COX4I1, LOXL2, TNPO1, PCBD1, ANK1, UQCRB, SHMT1, RRM2B, CCDC127, DCN, SH3GLB1, NOP58, SPRYD7, LGALS3, GRN, COPS4, LMAN2, UQCC3, PPP1R11, OGDH, ARPC1B, PRDX1, SUCLG2, EIF3I, ETF1, PGAM2, CNPY3, PGM5, CES1, SAMHD1, ERP29, RPL37, ACE, PFDN1, SORBS1, CPT1B, INMT, ABCC1, TBC1D8B, MRPL9, P3H1, IFIT2, MOCS2, SRP9, TKT, TGFBI, DDX23, SLIRP, NT5C2, LRRFIP1, LIAS, PFDN5, MRPS23, NOP56, PTX3, ARFIP1, SCRN3, OAS2, IL16, ATP5PO, PTGES2, USP2, CHCHD3, LRRC59, ITGB2, VPS52, TRIAP1, RAB21, MAP4, LAMP2, BCKDK, ABHD11, FETUB, ARL8A, AUH, FHIP2A, KYAT3, CNPY4, ADPRS, COG3, TIMM10, FKBP10, SMYD1, LUZP1, FLII, GPX8, FAM120A, PSMB8, MVP, GCC2, ANPEP, OXSM, FN3K, PNKD, ARSK, SRPRB, RPL4, RCN1, ABHD12, MRPL45, COXFA4, ITIH2, CACYBP, COX6B1, PGM2L1, DDX5, HDDC2, SUOX, RNLS, MRPL18, PPP5C, SCP2, INPP4B, TEFM, FCHO2, MINDY2, OSTF1, AKAP7, SFRP1, HSPH1, ITGA5, GPHN, HARS2, SPCS1, PRKAB1, MIX23, WDR82, CRYBG3, SLC25A5, WIPF1, ITGB1BP2, UFM1, CCT2, FAM47E-STBD1, CD93, NEK6, MLF2, SCRN2, PBXIP1, COPB2, TIMM9, KLHL41, ACP6, PALLD, SPAG9, PSME3, EIF4E2, NQO1, CUL4A, PDIA5, QDPR, PEPD, AP1M1, DHRS11, P4HA2, SNX6, MRPL2, NDUFA2, PHKB, DHRS7C, AAMDC, EFHD1, RPS8, NDRG1, MTM1, YWHAZ, CPT2, SSRP1, THNSL2, DDRGK1, NHERF2, DDAH1, ACTR2, PICALM, ACSL1, OLA1, MRPS10, MYL6, ECM1, WIPI1, ADHFE1, CD9
Column: ao4c09377_si_001.xlsx-2D_micro_Significant-Gene_name

Genes (1903): TARS1, RMDN1, ACAD10, TAGLN3, OCIAD1, CCT2, RPL12, UFC1, D2HGDH, CLIC1, STK3, CD163, PEF1, OSBPL9, NENF, ANXA8, NQO1, SLC25A3, ILF3, SHMT2, ALDH5A1, VBP1, ERP44, NUCLEOLIN, CD36, MICU1, COQ4, NDUFAF6, ME3, VPS26B, HSP90AB1, CYP1A1, MAOB, NEK6, HSPH1, C1orf50, LAMA1, NAE1, HK1, SMYD2, COA7, ACP6, TANGO2, RPL3, CCT7, COQ10A, EIF4G1, ADHFE1, JAK1, LYRM1, PLA2G7, MRPL47, HSD17B10, GYS1, RPL18, SUCLG2, XPNPEP3, SLC12A4, DLGAP4, NADK2, VIM, VAPA, PARK7, PPIH, RPL4, EPDR1, ABCF1, PDCD6IP, COA6, IVD, VNN1, NCEH1, LAMP1, ITGAV, CALU, AP2M1, MYOF, FKBP1A, SNRNP40, MLF2, SDHA, MTX2, HTATIP2, HSPG2, ARL6IP5, NIF3L1, TUBB2B, PML, ACOT7, FBLN5, AKR7L, GNAS, FSTL1, ITGB2, NIBAN2, DAG1, P4HB, PGAM5, FCHO2, INPP1, RFTN1, LAMA4, TMEM38A, GSTZ1, COX5B, DNAJB4, GCSH, SAT2, CASQ2, ERLEC1, TIMM9, PHKB, GNAI1, MTM1, RPS3A, MRPS15, PGM1, NDUFB11, NDUFS6, MGP, NDUFA2, GJB3, PFDN6, ANO10, SELENOF, PALM, RABGAP1L, TATDN1, COMMD7, MYCT1, ARFGEF2, TOR1AIP1, CKAP4, P3H4, FN1, PPIF, DHDH, HADHA, MGST1, PCCA, UGDH, NDUFAB1, C8G, AGPAT5, COX7A2L, TBC1D8B, JPT1, DPYSL3, OGDH, SUB1, CAPN2, TAX1BP1, DHRS7, ATP5ME, CTTN, DOP1B, BICD2, FKBP15, LAMTOR5, SLC45A2, SUPT5H, THNSL1, PDIA3, TMED9, CYCS, DNAJC3, BLVRB, C3, KLKB1, HEBP2, CKM, PHKA1, EEFSEC, LARS2, NDUFA12, MRPL14, FLNC, SERPINF1, MTREX, CLUH, DHTKD1, BAX, STXBP3, DDX1, C1R, PACSIN1, MTFP1, RABAC1, TM9SF4, NDUFA6, OSTF1, PROB1, CYRIB, HOOK1, POLDIP3, ISOC2, SNX9, SLAIN2, ARL6, HSD17B8, PCTP, PTPMT1, HDDC2, DHRS11, OSBPL2, MVP, AKAP1, AP2A1, TIMM50, TNS1, RIGI, AP3M1, MPPED2, PTGIS, FKBP9, NUDT2, EPB41L1, ARMC1, GALE, MAGOHB, LY96, EIF4E, DPP3, CCN2, ITGA9, C2, NT5C2, OXCT1, UBR4, CBR4, STAB1, NRAP, DDX5, F13A1, GLIPR2, CORO1C, GMFB, HK2, AFG3L2, TRPT1, LGALS3BP, BST1, CDC37L1, TMEM43, CDK5RAP3, PRKAR2A, TMEM230, CLPB, SRPK2, RAI14, MYL3, SQSTM1, ALAD, OSBPL11, EIF3M, FGL2, FGL1, RAB14, USP2, NIT2, SETD3, SLC25A12, EIF3E, MYO1D, RHEB, PFDN1, PISD, ZNF326, DENND5A, CCDC127, ICAM1, BCKDHA, MIPEP, MYL12B, MT-ATP6, KALRN, ARHGAP35, MOCS2, CPT2, SLC25A18, TXNIP, FKBP10, HDLBP, CDKN2C, MRC2, PDHX, ACTB, DES, SEC13, NDUFB7, PDXK, ENDOG, LGALS1, L2HGDH, P3H3, SNTA1, RDH10, RABEP1, ARVCF, CTSV, LDB3, MRPL19, HNRNPC, API5, NSUN4, POSTN, LAMA2, DYNLT1, AP1B1, RAB12, EHD1, STAM2, GAPDHS, TMEM223, H2BC21, BCL2L13, DAP3, HOGA1, C8A, RPS2, TFAM, TPPP, MCAM, SH3BGRL3, DPY30, MAP3K5, CFI, AK4, MCCC1, AFG1L, FABP3, SCARB2, MTHFR, EFTUD2, CRYAB, GLYAT, RPS8, VDAC1, TIPRL, PPM1A, PMVK, GYPC, IFIT3, MDH2, GADD45GIP1, CTSH, PLEKHM2, PCM1, ACAA2, ACYP2, HSPE1, ABI1, GOLGA4, CLYBL, MRPS26, MRPL24, GLRX5, SRL, TMEM126A, DDX21, GPD1L, FAM114A1, MAPRE1, DLD, BCKDHB, MIEN1, MPST, SHMT1, PLOD1, CAP2, ITGB5, ICE2, ADPRS, NUDT19, MRPS27, EEF1D, ALDH4A1, FILIP1, LRRCC1, KRAS, GPX1, BPNT1, ITGB1BP2, DIAPH2, ACE, ALDH1A3, NAPRT, ACO2, PDE3A, COA3, SPAG9, INA, AIFM1, GPX8, ALDH1A2, CAPG, GBE1, GSPT1, WDR44, GNG11, SH3KBP1, UBE2J2, PMPCB, ARF6, HACD3, MPI, TPM1, COQ6, SLC4A1, PLCH1, COPS3, B2M, MTX3, MTX1, DSP, BDH2, UQCC2, ALG8, TRMT11, ADSS1, SMAP1, USP5, AP1G1, EPS15L1, CYFIP1, WDR1, GALT, MRPL51, JPH2, PCP4L1, NLRX1, COPS2, CZIB, TUBB, DARS2, CMYA5, MPEG1, POLR2M, ATL3, NDUFB6, NID2, COQ3, ATP1A1, GCAT, AKR7A3, FMR1, PRDX4, COQ10B, LTBP1, NFU1, TRIM28, HADH, ADISSP, NSFL1C, HHATL, TMEM88, SERPINF2, PDK2, ATP6V1G1, ANXA1, MRPL27, ITIH2, DDAH1, WDR91, FITM1, PRPF6, KLC1, LSS, TOMM40, POLB, PGM2, CLIC5, UQCC1, PLOD3, CLU, OGA, RPL14, PPOX, IDH3A, CARS2, PYCARD, SOD2, AKAP7, UFM1, TACC3, QDPR, PDPR, SGCG, YWHAQ, GCDH, F11R, NUDT9, CLIC2, MRPL11, MT-ND1, CNDP2, WARS2, GJA1, UBE2B, PURA, FBLN2, ARL1, LARS1, PRKAA2, QRSL1, TMEM33, LMAN2, AGTRAP, SAMM50, EML2, CCDC90B, PTGES, IPO7, ERO1A, UBE2V1, LXN, ATP6V0C, COPG1, SCO1, DYNLL2, TMEM182, POGLUT3, INMT, PHPT1, COX5A, SGCD, MAP1A, BDH1, SRP68, WDR77, RPS29, TAGLN2, OAT, ITPR1, PKIG, ACAA1, TTC19, SLC25A13, TXN2, MSI2, TRDN, TJP1, APOOL, P4HA2, SON, TNNC1, CA14, ANPEP, EFEMP1, PPTC7, SUCLG1, HNMT, PTPN1, RETREG1, RRM2B, GRSF1, FXR1, PPP2R5A, FDPS, BGN, MRPS18A, NIPSNAP2, GBF1, SDHC, G3BP2, KIAA1191, SORBS1, KLHL31, ACSL5, PFKL, ECHS1, LRSAM1, SUN2, HSPA13, CCT3, LDHB, TRIM25, GLUL, MSRB1, ECHDC1, ATP5MK, TNC, PGLYRP2, NDUFB2, CD82, RPL27, AMDHD2, GBP1, CKB, MTCH1, ADAM2, DAPK2, NDUFS5, LIAS, STAT5B, ISG15, GRN, ACADVL, XIRP1, PSMD2, CTSB, UBA3, GPI, S100A11, DIP2C, WIPI1, SLC25A24, MYOC, MRPL22, MYOM2, MAP2K3, TNNI3K, ALDH1L1, GCN1, AP2B1, SSRP1, TMEM177, UQCC3, CISD1, SDHB, NEXN, MDH1, FRMD6, MYBPC3, TPM2, CAMK2B, ITIH1, VPS4B, TRAK1, KIFBP, MRPL4, GSR, MRPL1, TRMT2A, TMEM143, MRPL10, AEBP1, BID, MRPS35, DNAJB12, KCTD12, KLHL40, VPS37A, TLN2, PITPNA, ADH5, FHOD3, NOP56, FGF1, SIGMAR1, JMJD7, CYB5R3, ARHGAP17, SMAP2, RDH14, TIMM29, SLC25A35, NAP1L1, IFIT2, LAMC1, CARD19, FXN, MSRA, ACOT4, STK38L, S100A6, MAP3K3, KGD4, HSD17B12, TNNI1, ADCY9, P4HA1, MRPL45, JCAD, ERP29, TIMM21, F10, FXYD1, TST, VTN, CSTF3, UGGT1, FOXRED1, PLD3, PEA15, MFGE8, NEK9, ATXN2, POLDIP2, ARL15, ACAT1, TUBA1A, IARS1, COQ9, KNG1, FN3K, SMTN, CAMK2G, SAMHD1, GSTM3, TPP1, AFDN, CORO6, HARS2, STRN, MTRES1, RPS5, TRIM72, VCP, PTGR3, CCDC50, TMED10, CCT6A, ARHGDIB, CD200, ALDOC, CAPNS1, RPS13, CYGB, MRPL53, H3C13, SUCLA2, NDUFV2, ORM1, CDK5, N4BP1, PRKAB2, ARPC4, TRAPPC9, MRPS7, MAP4, RPRD1B, ANXA11, MRPL9, OBSL1, LUZP1, TUBA1B, HCLS1, DDRGK1, ABHD12, CPT1B, CCS, VPS52, TCP1, NPPA, PEX19, PARVA, COX6B1, FBLN1, FCER1G, HSP90B1, RRAGC, NUFIP2, PLEKHA7, C6orf136, RUFY3, AHCYL1, EIF3B, APIP, MT-ND6, BCKDK, ENO3, COPZ2, ACO1, EIF3A, EPS8, DTNA, RAB3GAP2, USP9X, RPL10, SAFB, ABR, PTX3, RAP1GDS1, COX4I2, IQGAP1, NDUFB3, MAP2, TNPO1, PALMD, GSTO1, AADAT, PLBD2, BIN1, CKMT2, ARAP1, ZYX, SEC23B, ARSK, NAGLU, EIF4G3, SRGAP1, ITGA7, HSPB8, TKT, GOT1, ISCU, KATNAL2, SFRP1, LOXL2, KANK3, SMS, GOPC, DDX23, CRYL1, ASPM, PODXL, LMAN1, LBP, COL12A1, TESC, TIMM10, CAND1, NT5DC1, EPRS1, WDR82, ATP2B1, RPS15, GLO1, PRKCD, INPP4B, NUDT16, COPS5, PYGO2, MIF, DHRS4, MRPL16, FKBP4, PERM1, FRYL, TARS2, CDC42EP1, MYL6, ASPN, FARS2, DNAJA1, ADCY5, FBL, MIMS1, PPP1R11, KLHL41, WDR37, UBAP2L, PRNP, RPS19, EOGT, PCBD1, HDGF, TACC2, CD48, C4BPA, ATP6V0A1, NRBP1, COX4I1, DBI, PPP1R12B, RUFY1, GBA1, CLTA, CEP152, NECAP2, LYPLAL1, HCCS, RPS28, SLIRP, ATAD1, DCUN1D2, ATP2A2, AKR1D1, ADPRH, CAPZB, COPA, CA3, KYAT3, GANC, IFIH1, COX7A1, RBKS, ARPC1B, PDHA1, COL5A1, OXSM, YWHAB, WIPF1, RCN1, TOR1AIP2, SLC25A19, PEPD, LTBP2, MYO1E, SMIM20, ACSF2, HIBADH, BSG, SCCPDH, LRRFIP2, BCAP31, GOLIM4, DTYMK, CERS4, NES, BNIP1, PLA2G4A, SNX2, SEPTIN11, SEC11A, ADAR, STT3A, SERPINB6, UGGT2, SOD1, NFIA, SNU13, MYH10, SEC22B, DNPH1, BAG3, NUBPL, RAB6A, NPC2, SGCA, CDH2, ECM1, GLS, DNAJB5, NDUFS1, MIX23, ATP5F1A, ACSL1, SNX4, PPIB, CFH, ANXA5, PTGR1, PAPSS2, PDHB, PFDN5, ETF1, NUB1, FAM3C, LDHD, RBM39, CRTAP, EIF3J, SNX5, OAS2, ARCN1, PLP2, RBM15, OPA3, PSMB8, MT-CO3, ROCK1, MTUS2, ADA, CISD3, AK2, FHIT, ZNFX1, STX7, C6, TMBIM1, LGMN, MB, TMED2, MCU, GSN, SELENBP1, MRPS30, VDAC3, PDIA4, GPX7, SYAP1, SSR1, HRC, LYRM7, EIF2AK2, LIMS2, PDIA6, SEC24D, MIEF2, MLIP, UCHL5, APOB, SPRYD4, CSNK1A1, GALNT2, ABLIM1, PCDH1, BET1, DNASE2, DPEP1, HIP1, IMMT, DHPS, NDUFA3, PYGB, M6PR, UCHL3, PNPT1, PCNA, MRPS9, EIF4A1, NARS2, PSMF1, ARPC2, COPB1, ABHD11, SAE1, MRPS10, MRPL41, HSPB7, MDP1, EFHD1, IPO5, KANSL1L, NPEPL1, PCCB, NDUFS3, DYNC1LI1, DNM2, FAM114A2, ILF2, CDH5, PPP6R3, PGM2L1, TUBA4A, CNPY4, FUOM, TMX4, PSME3, VCAM1, TMED3, PHB2, LPCAT3, PCBD2, SRP9, MRPL50, POPDC2, NAALAD2, ACADS, PTPRM, DHRS7C, MTAP, LAMB1, FAM120A, SH3BGRL, SCP2, PRKAB1, CUL1, ABHD14A-ACY1, EFHD2, PLG, PPT1, ROCK2, DAD1, FAP, XIRP2, MARK2, DDX3X, CYB5R1, RHOT1, SH3GLB1, MRPS11, ALDH1A1, EIF3I, RRAGA, SPCS1, RALY, ATP2B4, RPL17-C18orf32, NOA1, LACTB2, MYO6, PTGES2, PAPSS1, TGFBI, FAM47E-STBD1, MCEE, SAPCD2, EIF4E2, SLC25A4, EHD4, CHCHD3, EIF5B, PON2, SEC23IP, RPS25, TMEM11, TIMM44, PIP4K2A, MTCH2, HSPA1A, FIS1, DDOST, MRPL42, MRPL33, AHCYL2, CSNK2B, SERPINB1, GNAI3, PTBP3, RPS16, MRPL39, AGK, ZPR1, COQ8A, NUCB1, TECRL, SNX1, STOM, OXA1L, STRN3, HSDL2, DHRS7B, SEPTIN2, ANKFY1, ATP1B4, GC, UBQLN1, ANK1, MYOM3, RTN4IP1, HDHD5, TOM1, FDX1, FUCA1, SQOR, INSR, CD59, UBE2O, RCN2, CNPY3, PACSIN3, CPB2, SRPRB, MRPL49, GDE1, COPZ1, TRAP1, RASA1, SPCS2, ACBD3, DLAT, TCOF1, SRP14, TMLHE, MRPL55, PCID2, HSPA4, AUH, BPHL, CPSF6, SENP8, RYR2, GNAO1, PHGDH, CUL4A, PRPF8, RPL24, AOC3, RPN1, SPATS2L, OSGEPL1, MSN, HPCAL1, ANKRD2, XPOT, MAPK9, PDK3, TIMP1, EIF2S2, PICALM, PTER, TBC1D15, TRIAP1, ATP1B1, CDC42BPB, STAT3, OPA1, DST, ECHDC2, VASP, GRAP2, SARS1, MYL2, TNNI3, DCAF8, ACTN2, RPSA, MRPL15, HDHD2, MARS2, MRPS5, SWAP70, RPL26, LRRC39, SEPTIN7, COTL1, CLPX, MRPL38, FUNDC2, MANF, PRDX6, RAB5A, SKIC2, RAB21, SIRT5, MTPN, ECI1, LRRC59, MINDY2, COL6A3, TSR2, CCDC6, AARS1, BCAT2, TIMM22, DSC3, HACL2, GLOD4, ABCA6, PFDN2, NT5C3A, GATC, ETFB, TXNDC5, NAXD, SEPTIN9, DAB2, PRKACB, HYOU1, TF, IDH2, MPC1, GMPPB, NAPG, EZR, GFPT2, VWA8, MRPL3, GALK2, GOT2, FASTKD1, TM9SF3, EIF3H, NOP58, LPXN, SLC5A3, MBLAC2, PRUNE2, FCGRT, RMDN3, CUX1, ACTC1, SSR4, DCN, POPDC1, TWF2, CD99L2, SEC23A, STARD10, SUOX, OTUD6B, HIBCH, ABCB7, SERHL2, COL18A1, ARF4, ITGA5, PPP1R8, EEA1, FHL1, NDUFAF1, CRKL, PDLIM1, GOLGA1, MRPL17, GNG12, NDRG3, NDUFB9, MAN2A2, EIF3C, ASPA, DIABLO, EEF1B2, CRBN, YARS1, PLCD3, COX17, EHD3, GFM2, PFKM, PRRC1, NHERF2, CD9, GGA2, AP1M1, METAP1D, SLC2A4, CYBC1, PLEKHA6, IDH3G, AAMDC, HSPA5, TIMCC, NMI, RPS6KA5, CASK, MT-CYB, WASL, DNAJB11, ART3, PPM1K, ANP32B, MT-ND2, GUSB, SACM1L, FUNDC1, ADCY10, ABCC1, LIPA, MX2, SCRN3, RPL22, ME2, ATP5F1E, ATP5PO, LRPPRC, MTIF2, DKC1, MACF1, NLN, OSBPL1A, PLS3, ELOA, NDUFC1, AKAP13, MRC1, GOLGB1, PGRMC1, FSD2, PRAF2, ALDOA, C1S, AP1M2, RER1, SPRYD7, ACP1, TOMM40L, SERPINB9, MYOZ2, SLC25A11, PDIA5, DCLK1, SEC61G, ANKS1A, GLB1, KTN1, S100A1, PHB1, BZW2, TAX1BP3, PCMT1, PDLIM3, MAP1B, PLPBP, ENO1, RHOG, HAX1, TMSB4X, GSTK1, NUDT1, CD63, NTPCR, PARL, CANX, PRDX1, NDUFS2, DDAH2, URM1, HIKESHI, EIF3K, ESYT2, TEP1, FASTKD4, MECR, PLPP7, CCT5, HDHD3, PNKD, ATP6V0D1, PTPRC, ABCC4, TGFB1I1, YIPF3, LOXL3, SH3BGR, GRB14, UBAP2, TFG, PPM1F, DYNLL1, ACSM5, SNX6, RGS10, CTNND1, PKM, EEF1A1, CMC1, LGALS3, SEC24C, PSMB10, OLA1, CCT8, MCAT, RNLS, MUL1, DYNC1LI2, UGP2, PDSS2, PCOLCE, TRIP11, CTNNA3, SSR3, SLC30A9, THYN1, GTF3C4, IDH3B, FTL, SKIC8, TMT1A, CORO1A, TAF10, AARSD1, TUBB4A, IGFBP5, MYH1, PDLIM2, FXR2, RRAS2, OSTC, UBA2, IMPA1, UQCR10, TMED5, TIMM8B, NAXE, MAPK13, MRPL43, PPP1R7, ALG14, EIF2S3, HRG, MYH4, COPB2, MOCS1, PDXDC1, SRP72, S100A4, GPD2, CTSA, SEC24A, TIMM17B, PPP4R1, FAF1, SERPINA6, ISOC1, POR, ALDH6A1, NUDT5, BANF1, SEL1L, PEBP1, ITM2B, VCAN, FAM185A, CD109, NUDT12, HSPA12A, P3H1, ARHGAP1, GATB, SNTB2, PFDN4, MT-ATP8, PTRHD1, UFL1, ABHD10, EIF3F, TOMM5, MTFR1L, RPS12, CYP2U1, PLA2G15, OAS3, DYNC1I2, SPTA1, CAPZA2, MRPL13, CYBB, ASAH1, TRNT1, BCS1L, COPS8, GFM1, ARL8A, ABCB8, FAM162A, GOLPH3, YWHAZ, DDO, CHORDC1, ACTR2, CD34, STARD7, HSCB, DBT, IGF2R, TMED7, CNRIP1, PGRMC2, FRMD5, KIF12, TOP1, ATP5PF, PTGFRN, DLST, SLC16A7, GARS1, TRAPPC3, SLC25A26, UQCRB, PLPP3, ETFA, FNBP1L, SLC3A2, ZC3H18, SLC8A1, DHX15, ADGRE5, HSPD1, SLC25A1, AK1, PECR, PPP1R3A, LHPP, UBL5, FKBP5, CLTB, MRPS22, HDDC3, SCAF8, SPARC, MFN1, THAP4, USP25, HOMER1, MMUT, FETUB, WBP11, TSFM, SEC31A, KIAA1671, PAPLN, PITRM1, SGCB, NDUFAF7, CLPTM1, MRPL18, CSNK1D, MRPS25, ACTN1, CEP112, MYH6, TUFM, SDHAF3, PPIC, CHMP2B, MMAB, USO1, ALDH7A1, COPS4, GPN3, MRPL52, PVR, AGL, TXN, EPS15, UBE2L6, SEC61A1, MTDH, TLN1, UBLCP1, LIMA1, BZW1, OGDHL, IGBP1, MRPL37, NDUFA10, CLTC, MCFD2, FLAD1, LASP1, CAPN1, ZNF34, LCP1, TMED4, SMYD1, BPNT2, CES1, ARMC8, MAVS, LRRC40, STAT1, HAGH, MRPS23, PAFAH2, SCPEP1, NT5C1A, CA4, DNM1L, DMD, NNT, TPM4, KIF3B, LRRFIP1, COX20, GPHN, ESAM, ERBB4, SPG7, CALR, ACADSB, MYH3, ARL6IP1, FAHD2A, FITM2, CTSC, MRPL44, PFN1, TCHH, ITIH3, IL16, GGPS1, FLNB, CARNMT1, MRPL46, CD44, RPL18A, DNAJC28, VAC14, SSPN, NDUFAF5, MRPL40, SPAG1, TXNDC15, CS, ANKRD1, DNAJA2, GAPVD1, EDNRA, CSTF2, NIT1, GCC2, CUL5, AGPS, FLII, TMOD1, UBA5, MPRIP, MBL2, EIF3L, ERGIC1, MLYCD, STXBP6, SND1, NDRG1, IARS2, PAM, ACSF3, UQCRC1, NUCB2, KYAT1, FNDC3A, IL18, PPP2R5D, NHLRC2, COPS7A, AK3, TRMT10C, PLN, PGAM2, COXFA4, BASP1, SRP54, TWF1, REXO2, MESD, TUBB6, ITGB1, CRABP1, GORASP2, AIMP2, LAMP2, LCMT1, GRHPR, CACNA2D1, FLNA, CYP4B1, LDHA, PPME1, RGS6, PREX1, CLCC1, PALLD, PPA2, EPB41, SVIL, SRPRA, VARS1, SLC25A5, MARS1, DUT, PDP1, TEFM, CD93, NDUFB5, B3GAT3, TUT7, SYNPO2L, CSRP2, NDUFAF3, CCDC116, CMAS, MTIF3, ABCA8, TTN, SDHAF2, GLG1, HACD2, GPT2, AGT, EEF1G, WDFY1, EIF3D, IKBIP, RANGAP1, SNCA, LBH, ATPAF1, CTSZ, ARL8B, TIGAR, BCO2, BNIP3, SYNCRIP, MAPKAPK3, CD14, SLC39A7, ENAH, MYORG, MYH2, HINT1, PARS2, PHKG2, CLEC14A, RRBP1, RBMS1, GFPT1, MCCC2, PIN4, SPTBN4, GLRX3, PTPN6, G6PD, SERPINH1, MRPL2, MRPS18B, CD300LG, PRRC2C, HSPA12B, PLEKHO2, CAP1, SERPING1, ITGA6, PYGM, ACSS1, NEBL, FBXO30, CRYZ, ABI3BP, AASS, UBL4A, SH3GLB2, CBFB, LANCL1, PGM5, CRABP2, HSPBP1, ATP5F1C, PRKAG2, TINAGL1, ACADM, THNSL2, SNAP23, MYBBP1A, SLC25A21, NDUFA8, SEPTIN10, CRP, FKBP14, CUTA, TMEM245, SCAMP3, LAMA3, FHIP2A, GAP43, PDCD5, TBC1D22B, NDUFB4, ACTN4, SCN5A, EIF4E3, ADPRHL1, NDUFS4, DPM1, PLGRKT, RPL37, NMT1, RPLP2, UQCRQ, ENSA, A2M, ATP5PD, AQP1, IPO9, CTNNB1, VDAC2, HSPA4L, GK2, CA1, ADCY6, MYOM1, ARFIP1, RBP1, PLOD2, CMPK2, HERC4, TNNT2, FKBP7, IL1RN, CSNK2A2, PARP9, LAMB2, MYH9, TPI1, HNRNPAB, CPPED1, HSPA9, MAPK1, ECHDC3, PPP4C, SCRN2, CAVIN4, RPL13A, ESYT1, PDLIM5, COG3, SEC62, GPD1, CORO1B, MYH7, DPYSL4, CLIC4, C8B, PDK1, PRKAG1, COQ7, RAB35, PSMD8, LTA4H, ACLY, AIF1, NDUFAF4, TSG101, TMX1, NDRG2, NDUFA9, WDR12, PPP5C, DNPEP, NME4, ATP5F1B, LYRM4, APBB1IP, MT-CO2, CCT4, ARPC3, FKBP3, CRYBG3, GNB3, SLC16A1
Column: ao4c09377_si_001.xlsx-2D_micro_Significant-GN_matched

Paper: PMC11966270 (part 1 of 3)
